Paper: PMC7910283
Gene lists read by software from the paper's tables and supplementary files (Rummagene). Names were converted to human gene symbols, whatever the organism studied; row order is not kept.

Column: 41467_2021_21534_MOESM8_ESM.xlsx-Fig_1d-tf; 41467_2021_21534_MOESM8_ESM.xlsx-Fig_1e-tf; 41467_2021_21534_MOESM8_ESM.xlsx-Supp_Fig_4-Unnamed_2; 41467_2021_21534_MOESM8_ESM.xlsx-Supp_Fig_4-Unnamed_10; 41467_2021_21534_MOESM8_ESM.xlsx-Supp_Fig_5-Panel_A
Genes (40): ARNT, ATF2, ATF7, BACH1, BHLHE40, CTCF, E2F4, EBF1, ELF1, EP300, ETS1, ETV6, HSF1, IKZF1, IKZF2, IRF4, JUN, KLF5, MAFK, MAX, MAZ, MEF2A, MEF2B, MEF2C, MXI1, NFATC1, NFIC, NFYB, PAX5, PKNOX1, REST, RUNX3, SPI1, SRF, TBX21, TCF12, TCF7, YY1, ZNF143, ZNF384

Column: 41467_2021_21534_MOESM8_ESM.xlsx-Fig_2a-TF
Genes (10): AHR, ARNT, CEBPB, CREB3, CTCF, JUN, MYC, NR3C1, TP53, XBP1

Column: 41467_2021_21534_MOESM8_ESM.xlsx-Supp_Fig_5-Panel_C
Genes (41): ARNT, ATF2, ATF7, BACH1, BHLHE40, CTCF, E2F4, EBF1, ELF1, EP300, ETS1, ETV6, HSF1, IKZF1, IKZF2, IRF4, JUN, KLF5, MAFK, MAX, MAZ, MEF2A, MEF2B, MEF2C, MXI1, NFATC1, NFIC, NFYB, PAX5, PKNOX1, REST, RUNX3, SPI1, SRF, TBX21, TCF12, TCF7, TF, YY1, ZNF143, ZNF384

Column: 41467_2021_21534_MOESM8_ESM.xlsx-Supp_Fig_7-TF
Genes (86): AHR, ARNT, ATF2, ATF7, BACH1, BCL6, BHLHE40, CEBPA, CEBPB, CEBPG, CTCF, E2F4, EBF1, ELF1, ELF3, EP300, ERF, ETS1, ETV4, ETV5, ETV6, FOSL2, FOXA1, FOXP1, GATA4, HBP1, HLF, HNF1A, HNF4A, HNF4G, HSF1, IKZF1, IKZF2, IRF4, JUN, JUND, KLF16, KLF5, MAFF, MAFK, MAX, MAZ, MEF2A, MEF2B, MEF2C, MLX, MNT, MXI1, NFATC1, NFE2L2, NFIA, NFIC, NFIL3, NFYB, NR2F6, NRF1, PAX5, PKNOX1, RARA, RBPJ, REST, RFX1, RFX3, RFX5, RUNX3, RXRB, SMAD4, SOX13, SOX5, SPI1, SRF, TBX21, TCF12, TCF7, TEAD1, TEAD3, TFAP4, TFE3, TGIF2, THRB, USF1, YY1, ZBTB7A, ZNF143, ZNF384, ZNF652

Column: 41467_2021_21534_MOESM8_ESM.xlsx-Supp_Fig_8-tf
Genes (106): AHR, ARID3A, ARNT, ATF2, ATF3, ATF7, BACH1, BATF, BCL6, BHLHE40, CBX5, CEBPA, CEBPB, CEBPG, CTCF, E2F4, E2F8, E4F1, EBF1, ELF1, ELF3, EP300, ERF, ESRRA, ETS1, ETV4, ETV5, ETV6, FOSL2, FOXA1, FOXP1, GATA4, GMEB2, HBP1, HLF, HNF1A, HNF4A, HNF4G, HOMEZ, HSF1, IKZF1, IKZF2, IRF4, JUN, JUND, KLF16, KLF5, MAFF, MAFK, MAX, MAZ, MEF2A, MEF2B, MEF2C, MIXL1, MLX, MNT, MXI1, MYB, NFATC1, NFE2L2, NFIA, NFIC, NFIL3, NFYB, NR2C2, NR2F6, NRF1, PAX5, PAX8, PBX3, PKNOX1, RARA, RBPJ, REST, RFX1, RFX3, RFX5, RUNX3, RXRA, RXRB, SMAD4, SOX13, SOX5, SP1, SPI1, SRF, STAT1, STAT3, TBX21, TCF12, TCF7, TEAD1, TEAD3, TFAP4, TFE3, TGIF2, THRB, USF1, YY1, ZBED1, ZBTB33, ZBTB7A, ZNF143, ZNF384, ZNF652

Column: 41467_2021_21534_MOESM8_ESM.xlsx-Supp_Fig_9-tf
Genes (85): AHR, ARNT, ATF2, ATF7, BACH1, BCL6, BHLHE40, CEBPA, CEBPB, CEBPG, CTCF, E2F4, EBF1, ELF1, ELF3, EP300, ERF, ETS1, ETV4, ETV5, ETV6, FOSL2, FOXA1, FOXP1, GATA4, HBP1, HLF, HNF1A, HNF4A, HNF4G, HSF1, IKZF1, IKZF2, IRF4, JUN, JUND, KLF16, KLF5, MAFF, MAFK, MAX, MAZ, MEF2A, MEF2B, MEF2C, MLX, MNT, MXI1, NFATC1, NFE2L2, NFIA, NFIC, NFIL3, NFYB, NR2F6, NRF1, PKNOX1, RARA, RBPJ, REST, RFX1, RFX3, RFX5, RUNX3, RXRB, SMAD4, SOX13, SOX5, SPI1, SRF, TBX21, TCF12, TCF7, TEAD1, TEAD3, TFAP4, TFE3, TGIF2, THRB, USF1, YY1, ZBTB7A, ZNF143, ZNF384, ZNF652

Column: 41467_2021_21534_MOESM8_ESM.xlsx-Supp_Fig_12-tf
Genes (39): ARNT, ATF2, ATF7, BACH1, BHLHE40, CTCF, E2F4, EBF1, ELF1, EP300, ETS1, ETV6, HSF1, IKZF1, IKZF2, IRF4, KLF5, MAFK, MAX, MAZ, MEF2A, MEF2B, MEF2C, MXI1, NFATC1, NFIC, NFYB, PAX5, PKNOX1, REST, RUNX3, SPI1, SRF, TBX21, TCF12, TCF7, YY1, ZNF143, ZNF384

Column: 41467_2021_21534_MOESM8_ESM.xlsx-Supp_Fig_13-tf__motif__experiment; 41467_2021_21534_MOESM4_ESM.xlsx-ChIP-seq_HepG2-TF
Caption: We initially focused on the GM**1**  Supplementary Data 1
Genes (59): AHR, ATF2, ATF7, BCL6, BHLHE40, CEBPA, CEBPB, CEBPG, CTCF, ELF1, ELF3, EP300, ERF, ETS1, ETV4, ETV5, FOSL2, FOXA1, FOXP1, GATA4, HBP1, HLF, HNF1A, HNF4A, HNF4G, JUN, JUND, KLF16, MAFF, MAFK, MAZ, MLX, MNT, NFE2L2, NFIA, NFIL3, NR2F6, NRF1, RARA, RBPJ, REST, RFX1, RFX3, RFX5, RXRB, SMAD4, SOX13, SOX5, TCF7, TEAD1, TEAD3, TFAP4, TFE3, TGIF2, THRB, USF1, YY1, ZBTB7A, ZNF652

Column: 41467_2021_21534_MOESM8_ESM.xlsx-Supp_Fig_17-Unnamed_2; 41467_2021_21534_MOESM8_ESM.xlsx-Supp_Fig_17-Unnamed_8
Genes (12): AHR, ARNT, CEBPB, CREB3, CTCF, JUN, MYC, NR3C1, NR3C2, TF, TP53, XBP1

Column: 41467_2021_21534_MOESM4_ESM.xlsx-ChIP-seq_GM12878-TF
Caption: We initially focused on the GM**1**  Supplementary Data 1
Genes (41): ARNT, ATF2, ATF7, BACH1, BHLHE40, CTCF, E2F4, EBF1, ELF1, EP300, ETS1, ETV6, HSF1, IKZF1, IKZF2, IRF4, JUNB, KLF5, MAFK, MAX, MAZ, MEF2A, MEF2B, MEF2C, MXI1, NFATC1, NFIC, NFYB, PAX5, PKNOX1, RELB, REST, RUNX3, SPI1, SRF, TBX21, TCF12, TCF7, YY1, ZNF143, ZNF384
